Paper: PMC6430810
Gene lists read by software from the paper's tables and supplementary files (Rummagene). Names were converted to human gene symbols, whatever the organism studied; row order is not kept.

Column: 41467_2019_9086_MOESM4_ESM.xlsx-Supplementary_Figure_1-TARS_interactome_data
Caption: data have been deposited in the Gene Expression Omnibus (GEO) database under accession code GSE**1**  Source Data
Genes (512): AAMP, ABHD10, ACACA, ACACB, ACAT1, ACLY, ACOT7, ACTG1, ACTN1, ACTN4, ACTR1A, ACTR2, ADAR, ADSL, AHCY, AIMP1, AIMP2, ALDH7A1, ALDOA, ALYREF, ANKFY1, ANKHD1, ANP32A, ANP32B, ANP32E, ANXA2, AP1B1, AP1M1, AP3D1, APRT, ARF1, ARF4, ARF6, ARFGEF1, ARL1, ATIC, ATP5F1A, ATXN2, BAG6, BIRC6, BPNT1, BRCC3, BUB3, C1QBP, CA2, CACYBP, CAD, CALR, CAND1, CAP1, CAPZA1, CAPZA2, CAPZB, CBR1, CCAR1, CCAR2, CCT2, CCT3, CCT4, CCT5, CCT6A, CCT7, CCT8, CDC37, CDKN2A, CFL1, CHD4, CKAP5, CKB, CKMT1A, CKMT2, CLASP1, CLIP1, CLTC, CNOT1, CNOT8, COPA, COPB1, COPG1, COPS2, COPS3, COPS4, COPS5, COPS8, CRKL, CS, CSE1L, CSNK2B, CSTF1, CYFIP1, CYRIB, DAP3, DARS1, DAZAP1, DCAF1, DCAF7, DCTN1, DCTN2, DDX39B, DDX3X, DDX5, DDX6, DERA, DHX9, DIS3, DLD, DNAJA1, DNAJA2, DNAJA3, DYNC1H1, ECHS1, EEF1A1, EEF1D, EEF1E1, EEF1G, EEF2, EFTUD2, EIF3A, EIF3B, EIF3E, EIF3F, EIF3G, EIF3I, EIF3L, EIF3M, EIF4A1, EIF4A3, EIF4E2, EIF5A, EIF5B, EIF6, ELAVL1, ELP1, ELP5, ENO1, EPPK1, EPRS1, ETFA, EXOSC2, FANCD2, FARSA, FASN, FBXO3, FECH, FKBP15, FLII, FLNA, FLNB, FLNC, GANAB, GAPDH, GAPVD1, GART, GBF1, GCN1, GDI2, GIGYF2, GLUD1, GMDS, GMPPA, GRHPR, GRWD1, GSTP1, GTF3C3, H2AC1, H2AX, H2BC12, H2BC12L, H2BC13, H2BC14, H2BC15, H2BC18, H2BC5, H2BC9, H3C15, H4C1, HAGH, HDHD5, HDLBP, HNRNPA0, HNRNPA2B1, HNRNPC, HNRNPD, HNRNPDL, HNRNPH1, HNRNPH2, HNRNPH3, HNRNPK, HNRNPL, HNRNPM, HNRNPR, HNRNPUL1, HSD17B10, HSP90AA1, HSP90AB1, HSP90B1, HSPA1A, HSPA4, HSPA4L, HSPD1, HSPE1, HSPE1-MOB4, HSPH1, HUWE1, HYOU1, IARS1, ILF2, IMPDH2, IPO4, IPO5, IQGAP1, IQGAP2, IRS4, KHDRBS1, KPNA2, KPNB1, LANCL1, LARS1, LDHA, LDHB, LRBA, LRPPRC, LSM12, MACROH2A1, MAP1B, MAP2K2, MAP4, MATR3, MCM2, MCM4, MCMBP, MCRIP1, MDH2, MDN1, MON2, MSI2, MTHFD1, MTOR, MTR, MYH10, MYH9, MYL12B, NACA, NAP1L1, NAP1L4, NARS1, NASP, NCAPD2, NCAPG, NF1, NMT1, NONO, NPM1, NRDC, NTPCR, NUCLEOLIN, NUDC, NUDT21, NUDT5, NUFIP2, NUP133, NUP155, NUP214, OGDH, OLA1, P4HB, PAICS, PARK7, PARP1, PASK, PCBP1, PCBP3, PCMT1, PCNA, PDHB, PDIA6, PEBP1, PFAS, PFDN2, PFN1, PGAM1, PGAM4, PHGDH, PKM, PLEC, PLEKHA5, PLS3, PNP, POLD2, POLDIP3, POLR1C, POLR2B, POLR2E, POU2F2, PPA1, PPIA, PPIB, PPIF, PPP1CA, PPP2CB, PPP2R1A, PPP6C, PPT1, PRDX1, PRDX3, PRDX4, PRDX6, PRKACA, PRKAR2A, PRKDC, PRPF19, PRPF40A, PRPF8, PRPS1, PRPSAP2, PRRC1, PSAT1, PSMA1, PSMA2, PSMA4, PSMA5, PSMA6, PSMA7, PSMB1, PSMB2, PSMB3, PSMB4, PSMB5, PSMC1, PSMC2, PSMC3, PSMC4, PSMC5, PSMC6, PSMD1, PSMD11, PSMD12, PSMD13, PSMD14, PSMD2, PSMD3, PSMD4, PSMD6, PSMD7, PSMD8, PSME3, PSPC1, PTBP1, PTP4A1, PUF60, RAB2A, RAB5C, RAB6B, RACK1, RAN, RANBP2, RARS1, RBBP7, RBM25, RBM33, RELA, RFC2, RFC4, RFC5, RPA2, RPL10, RPL11, RPL12, RPL17, RPL18, RPL19, RPL23, RPL24, RPL30, RPL9, RPLP0, RPLP2, RPRD1A, RPRD2, RPS10, RPS10-NUDT3, RPS11, RPS15, RPS16, RPS17, RPS18, RPS19, RPS2, RPS23, RPS27A, RPS3, RPS3A, RPS4X, RPS4Y2, RPS5, RPS7, RPS8, RPSA, RPTOR, RTRAF, RUVBL1, RUVBL2, SAFB, SAFB2, SAR1A, SAR1B, SEC13, SEC31A, SEPTIN7, SET, SF3A1, SF3A2, SF3A3, SF3B1, SF3B2, SF3B3, SF3B4, SFN, SFPQ, SIN3A, SIRT2, SKIC2, SKIC3, SLIRP, SMARCC1, SMC1A, SMC2, SMC3, SMC4, SNAP23, SNCA, SNRNP200, SNRNP40, SNRPA, SNRPA1, SNRPB, SNRPD2, SPAG9, SPTAN1, SPTBN1, SRP14, SRRM2, SRSF1, SRSF3, SSB, STAG2, STIP1, SUPT16H, SUPT5H, SUPT6H, TARDBP, TARS1, TARS2, TARS3, TCP1, TFG, TIMM13, TKT, TLN1, TPD52L2, TPI1, TPM3, TRA2B, TRIM28, TRIM33, TRRAP, TSLIG3B, TSN, TTC1, TUBA1A, TUBA1B, TUBA1C, TUBB, TUBB3, TUBB4A, TUBB4B, TUBB6, TUBB8, TUBG1, TUFM, U2AF2, U2SURP, UBA1, UBAP2L, UBE2N, UBE2O, UBR1, UBR4, UBR5, UCHL5, UGGT1, UNC119, UPF1, USP11, USP7, USP9X, VCP, VPS26A, WARS1, WASHC3, WASHC4, WDR5, WDR77, XPO1, XRCC6, YTHDF1, YTHDF2, YTHDF3, YWHAB, YWHAQ, YWHAZ, ZNRD2
